Source: Rummagene, which extracts columns of genes from supplementary tables. Genes are given as human symbols even where the study used another organism, and not in the table's order.

Genes (999): CCBE1, COL27A1, SERPINI1, MMP27, OPTC, SHH, DPT, LUM, TNFSF13B, ELSPBP1, SULF1, IL36B, EPYC, PRSS3, TSPEAR, MMP26, SPP1, CHADL, IL19, FGFBP2, COL6A2, CILP, OGN, BMP8B, CCN5, PRSS1, PLXNA4, THPO, CBLN3, TMPRSS15, P4HA1, HAPLN3, SBSPON, WNT3, MUC19, WNT10B, CRNN, F13B, TGM7, FNDC8, LAMA3, GPC1, SERPINB3, CLEC4E, LEP, TNFSF10, CLEC2A, GDF15, VIT, SPOCK2, SPOCK3, TNFSF4, EMCN, PRL, LAMA2, ADAMTS12, TNFSF14, CCL1, LGALS9C, ADAM21, OMD, PLXNA3, FBLN7, FGF16, HYAL1, THBS3, ADAM11, MFGE8, C1QL2, FGFBP1, IL17D, VWA5B2, SFTPA2, FGF7, AMBN, C1QTNF8, ANXA3, PLXNB3, FREM3, HCFC1, COL11A1, IL20, COL15A1, LGI2, LEFTY1, FLG2, TGM2, LTB, COL17A1, MEPE, FSTL1, CCL25, TNFSF12, CCL15, PODN, MFAP2, ITIH3, REG3A, MMP28, HRG, VEGFA, KERA, TINAG, AGT, ITIH4, PCSK6, CXCL13, COL4A1, IL37, LGALS16, HPSE, SFRP4, MUC16, AMH, C17orf58, LOXL3, COL20A1, NTF3, CST2, C1QC, TNXB, COL8A2, COL16A1, FGF20, CCN1, FBLN1, NTN1, PXDNL, ZP1, HHIP, INSL5, INTS14, CXCL1, TCHH, ADAMTS2, CCL27, IFNA4, MGP, IL36G, SMOC2, CSTA, PRSS2, SERPINA1, WFIKKN2, PLXDC1, RSPO2, MMP1, LGALS4, SERPINB5, SEMA6A, ECM2, IL11, ITLN1, CELA3B, WIF1, FASLG, CELA2B, CLEC9A, WNT16, TGFBI, EMID1, MATN3, ADAMTS4, NTN3, ANGPTL1, VEGFC, IFNA5, FGF4, P4HTM, TNR, DCN, IL17B, PRG4, MUC3A, LAMB3, SEMA4C, A2M, FRZB, OGFOD1, F13A1, WNT3A, IFNG, LGALS14, IL10, SERPINE1, CST1, ADAM29, ADAM10, IL6, BGLAP, FGF1, WNT10A, LAMA1, IL25, CRELD1, LGALSL, TGFB1, VWC2L, C1QTNF5, TGFA, CCL23, SPARCL1, COL4A2, FCN3, SERPINA12, IGFBP6, TIMP4, EREG, PLG, FGB, IFNA1, ANXA8, NDNF, COMP, CLEC4M, PODNL1, EGFL8, MASP2, TGM4, CSPG4, EPO, COL2A1, SEMA3C, ZPLD1, S100A8, TINAGL1, S100A14, SEMA4B, S100A10, VWA5B1, CLEC18B, FGF21, CLEC10A, PCOLCE2, CSTL1, SFRP2, MUC17, CCL20, PARM1, CCL7, RELN, C1QA, VWA5A, SERPINB4, ADAMTS20, CST8, BMPER, CSH1, COL1A1, IFNA13, SERPINB2, S100A7A, EBI3, CCL3, MMP23B, SERPINF2, CLEC5A, S100A16, LTBP2, ADAM2, PLXNB1, NTF4, ANGPT1, P3H2, SERPINA6, ANOS1, XCL1, IGFBP2, LMAN1L, SFRP5, SEMA6B, SERPINB13, FGF18, INS, CSF1, TGM5, NID1, TGFB3, FGL2, ANGPTL2, ZP4, COL24A1, FGF5, C1QTNF2, CRLF1, FMOD, WNT5B, SFTPB, C1QB, ZFP91, C1QTNF9B, ITIH1, MFAP4, HRNR, ADAM28, EMILIN1, SERPINB12, MST1, COL1A2, COL8A1, MMP3, SERPINB7, EMILIN2, S100A1, SERPINA5, EDIL3, PLXNA1, KITLG, SEMA6D, INHBC, CCL13, BMP10, CXCL14, WNT5A, ISM1, LOXL2, WNT7B, FGF10, DHH, ADAMTS19, COLEC10, C1QL4, LGALS2, ADAMTS13, FAM20A, IL2, INSL3, COL6A1, PLAU, NGLY1, MMP9, CSF3, HSPG2, COL6A6, MEGF6, PAMR1, IHH, GDF7, CLEC6A, FGF22, SEMA3G, SVEP1, MUC22, MMRN1, EGLN1, CCN2, ADAMTS14, SEMA4D, COLQ, SEMA3E, PPBP, MEGF10, COL11A2, OSM, F10, PCSK5, IL36RN, SPON2, NRG3, SCUBE3, GDF9, HBEGF, VWA3A, COL23A1, NTN4, GPC6, NRG1, PF4, IL1A, ANXA13, VEGFB, BCAN, LGALS7, CLEC19A, ZP3, PLXNC1, IL4, FGL1, GDF5, CXCL10, ANXA10, CBLN4, CELA1, MEGF9, VWC2, PXDN, COL10A1, SCUBE2, COL4A4, MFAP5, HAPLN4, CST9L, GPC3, ITLN2, MATN1, TNN, ADAMTS16, S100A12, PGF, MUC12, MUC21, COL9A3, CTSD, GDNF, FCN1, FAM20C, CLEC2L, WNT4, IL12A, TPO, PRSS12, EPGN, WNT2, PLXND1, KY, MEGF11, IGFBP1, S100Z, SEMA4G, NPNT, EGF, CXCL12, CTSL, RSPO4, IFNA6, COL6A5, MUC15, GREM1, SERPINH1, IL5, CLEC2D, CELA3A, IFNA10, LAMC3, LOXL1, EMILIN3, PLXNA2, SERPINA2, IFNA2, MFAP1, PLOD3, FGF3, FGF9, CX3CL1, MMP8, MASP1, PAPPA2, TNFAIP6, ABI3BP, ITIH5, TIMP3, CCL21, CXCL6, S100A9, OGFOD2, MMP14, VWA7, CXCL11, TECTA, MUC4, ANXA9, ADAMTS8, COL18A1, CST3, CFC1B, C1QTNF1, SERPIND1, LAMB2, NID2, MBL2, NTN5, SFTPA1, IL7, CTSA, IL34, CCL2, TNFSF18, MEP1A, SEMA3D, MMRN2, GAS6, P4HA2, SERPINE3, PRG2, CRIM1, SFRP1, FBN2, EGFL7, ADAM9, FBLN2, CXCL8, CPAMD8, TGFB2, NRG4, CDCP2, FBN1, ESM1, COL14A1, IL26, COL25A1, EYS, PLOD1, TNFSF9, VWA1, PIK3IP1, IL22, KNG1, PTN, CRISPLD2, COL4A5, COL5A2, INHBE, EGLN3, CLEC4C, REG3G, ADAM30, CLEC7A, CCN6, S100A13, THBS1, SPON1, S100A11, CTSC, IGSF10, CSH2, RPTN, NELL2, LAMB4, LGI1, WNT2B, FGF2, REG1B, S100A2, CST6, FREM2, AGRN, CCL14, SFTPD, BTC, FGF8, NGF, COL22A1, SEMA4A, IGFBP5, NELL1, LOX, IGFBP4, SRPX, TLL2, SLPI, PCOLCE, CLEC11A, CTSO, GDF1, ANXA11, CST5, BMP2, FGF12, POMZP3, CTSG, FGF23, CLEC4G, SERPINB8, FREM1, KCP, BRINP3, MMP16, ANGPTL5, LGI3, CTSK, LEFTY2, SERPINB6, SERPINA4, ST14, SRPX2, NTNG1, HGFAC, NCAN, LGALS9, SFTPC, ANXA2, WFIKKN1, CCL18, ITIH6, CST9, MMP17, CLEC1B, CD209, CXCL3, ADAM33, EGFLAM, SCUBE1, WNT6, ADAMTSL4, IGFBP3, FST, CCL8, THBS4, BMP8A, FGG, TNC, TGM6, MMP25, HTRA1, CTSH, ANGPT4, IL36A, CD109, HYAL4, LGALS9B, VWA2, SLIT1, PLXDC2, ANGPTL4, COL9A2, SLIT2, LAMB1, MUCL1, COLEC11, FGF14, IL23A, CCL4, SERPINE2, HAPLN1, SEMA5A, TNFSF15, BSPH1, IL17A, POSTN, COL3A1, HPSE2, A2ML1, ANXA4, MUC1, SRGN, CTSZ, F7, ADAMTS1, LOXL4, VWF, FAM20B, CLEC12A, GH1, CLEC4D, VTN, PDGFD, CBLN2, LGALS3, LIF, LAMA5, MMP21, CXCL2, COL12A1, GPC2, SERPINB10, ADAM12, PI3, PAPPA, BMP5, CLEC2B, CCL24, ANXA5, TECTB, SEMA6C, LAMA4, FNDC1, FBN3, COL4A3, WNT11, EDA, CHRDL1, ADAMTSL3, ADAMTSL2, BMP1, SERPINB11, FN1, SMOC1, GH2, C1QL1, THBS2, NODAL, MMP12, PAPLN, CLCF1, SDC4, C1QTNF7, S100A4, ELANE, CCL22, CCL28, BDNF, VWA3B, IFNB1, WNT8A, IMPG2, CHRD, CLEC4A, SPAM1, ANXA8L1, MMP15, SERPINC1, CFC1, NTNG2, P3H1, CLEC17A, IFNE, MMP10, P3H3, SERPINA10, VWCE, HTRA4, CNTF, NRG2, SERPINA7, COL9A1, BGN, VEGFD, CCN4, TIMP1, LTBP4, S100B, IFNA14, IGF2, ADAM23, ADAM8, SERPINF1, TLL1, SERPINB9, CTHRC1, MEP1B, CRHBP, WNT1, ADAM15, ADAMTS9, MSTN, CSTB, CCL26, GPC5, S100A3, ADAM19, S100A5, BMP6, EGLN2, HTRA3, IMPG1, CTSW, IL12B, CSF2, MMP19, ADAM20, REG4, MMP13, IGF1, IL17F, CSPG5, C1QTNF3, LGALS1, FLT3LG, CCL11, PDGFA, ELN, COL26A1, BMP7, MMP11, ADAMTS3, CHAD, FGFBP3, SERPING1, PLXNB2, FSTL3, SDC2, PDGFC, COL5A1, HYAL3, LMAN1, SERPINA3, CLEC3B, HCFC2, IL15, MMP7, COLEC12, CLC, IL1RN, LTBP3, CRELD2, CCL19, DMP1, SEMA3B, TCHHL1, FGF17, MUC20, ADAMTS7, MFAP3, ANXA1, INHA, COL5A3, C1QTNF4, REG1A, HABP2, CLEC1A, COL4A6, ADAMTS15, CCL17, BRINP2, ELFN2, FGF19, COCH, VCAN, CST11, ASPN, CTSE, S100A6, SEMA5B, CLEC18C, CTSB, WNT7A, ANGPTL6, SFTA2, CELA2A, FBLN5, SERPINA9, MATN2, GPC4, WNT9B, GDF3, INTS6L, ADAMTS5, INHBA, ADAMTS17, WNT9A, TNFSF8, MDK, PSPN, BMP15, TNFSF13, LTBP1, MEGF8, IGFALS, KAZALD1, CRISPLD1, GLDN, ADAMTS18, GDF10, LAMC1, FRAS1, SDC1, IL1B, FNDC7, ADAM7, CRLF3, CBLN1, MUC5AC, ADAM18, CXCL5, SERPINI2, F12, SPARC, INS-IGF2, IL24, LRG1, FLG, HYAL2, ZP2, LTA, SERPINA11, TGM1, LGALS12, ADAM32, CLEC18A, MUC7, SERPINB1, ADIPOQ, COL6A3, EGFL6, DSPP, SPOCK1, NRTN, BMP4, S100A7, PLAT, OVGP1, ADAMTSL1, HMSD, COL21A1, OTOL1, PRELP, ANXA6, SEMA3F, MUC2, CHRDL2, ADAMTSL5, HGF, FGA, SEMA3A, PF4V1, IGFBP7, INSL6, RSPO3, COL19A1, SEMA4F, ISM2, ADAM22, ADAMTS6, LPA, LGI4, IFNA8, CILP2, TSKU, FCN2, THSD4, ASTL, PDGFB, IL16, EFEMP2, C1QTNF6, ANXA7, HMCN1, MUC6, TIMP2, OTOG, WNT8B, SDC3, TNF, CST4, IL17C, RSPO1, FGF11, TGM3, MXRA5, CRIPTO, LAMC2, CXCL9, C1QTNF9, AMBP, IL18, MUC13, NYX, BMP3, ANGPTL7, FGF13, MMP20, ECM1, SEMA7A, COL13A1, GDF11, IBSP, LGALS8, COL7A1, ACAN, SLIT3, INHBB, CTSF, EFEMP1, XCL2, HMCN2, ITIH2, COL28A1, MMP24, ADAM17, IL13, ARTN, CLEC14A, VWDE, CCL4L2, CTSV, ADAMTS10, IGFBPL1, PLOD2, OIT3, C1QL3, HAPLN2, SULF2, S100P, SNED1, F2, HPX, P4HA3, CCL5, TNFSF11, CCL3L3, CCL16, CLEC4F, MUC5B, ANGPT2, PZP, AEBP1, CST7, CTSS, CLEC12B, MMP2, ELFN1, GDF6, MATN4, CPN2, DMBT1, CLEC3A, AREG, ADAMDEC1, CTF1
Column: 41467_2021_24009_MOESM4_ESM.xlsx-Supplementary_Data_21-Unnamed_2
Caption: cell-adjacent ECM microenvironment evolves during HGSC progression and upon treatment, we characterized all known **1**  Supplementary Data 1-29

Genes (998): INSL6, CLEC18C, MEP1B, LOXL2, DMBT1, SEMA4C, C1QA, SERPINI2, TINAGL1, S100Z, IL23A, COL9A3, SERPINB6, ANGPTL7, COL4A3, CCN4, EFEMP2, SPON1, ITIH3, REG3A, AEBP1, S100A14, HAPLN2, F7, P3H2, INTS6L, S100A10, TGFBI, OPTC, GDF1, HYAL1, ANGPTL1, GAS6, LGALSL, MASP2, CTSE, MUC20, NRG3, FAM20A, REG1A, CLEC18A, PCOLCE2, ANOS1, FGL1, PRSS12, ADAMTS4, MMP19, WNT6, ADAM7, NODAL, TIMP4, SERPINA1, ANXA6, P4HA1, TMPRSS15, S100A3, SLIT3, EGFL7, ADAM8, MMP27, CCL18, WNT2B, SERPINA11, SCUBE3, CRISPLD1, NTN5, PLXNC1, CLEC1A, SERPINI1, CSF3, ASTL, A2ML1, IHH, IL20, CXCL2, SHH, IGFBP3, ANXA8L1, IL24, FGF17, TNFSF12, AGT, S100A8, CFC1, PXDN, COL13A1, CCL3, IL19, TNF, CHRD, GDF3, CSF2, TECTA, REG4, ADAMTS9, TCHH, FGFBP3, CLEC4E, COL4A1, WNT7A, WNT5B, CCN5, CXCL3, CHRDL2, MATN2, COLQ, EGF, S100A12, CLEC2A, KERA, SVEP1, IL25, SEMA4D, TLL2, FNDC7, LAMC3, VWA2, INS, SFRP1, IFNA6, OVGP1, ELANE, TLL1, VWC2, PRSS1, TNFSF9, LTBP2, HGFAC, LUM, FGF14, TECTB, FGF22, IL5, HCFC1, ISM2, EMILIN2, NCAN, IL11, C1QTNF2, ADAMTS18, CLEC7A, COLEC12, CLEC2L, ANXA10, FRAS1, MUC19, WNT10A, LGI3, FST, THBS4, CPAMD8, HTRA4, VEGFB, CNTF, SPOCK1, MFAP2, IL7, IL17F, SERPINB5, HAPLN4, MMP21, COLEC10, KITLG, EDA, CRIM1, C1QTNF9, IL17D, GLDN, WNT8A, MEGF11, ANXA13, CCL11, S100A7A, C1QTNF3, FGG, S100A2, COL19A1, ADAM20, CBLN1, INSL3, IGFBP1, S100A11, SERPINC1, MMP7, ITLN1, NPNT, TSKU, CTHRC1, RSPO1, FGF10, CLEC1B, COL27A1, COL5A2, TNFSF14, LGALS9B, COL4A5, MUC2, IL13, FGF20, CST11, FGF19, CLEC18B, MMP14, SFRP5, CCBE1, VWA3A, CTSG, FAM20B, CCL19, MMP23B, LGALS3, PAMR1, S100A1, CTSO, PIK3IP1, SCUBE1, KNG1, CD109, PXDNL, NTN3, CTSL, ARTN, FGF5, SEMA4B, VWA7, PAPPA, IL36B, FREM1, WIF1, COL4A2, CXCL8, CLC, CXCL13, MUC6, EREG, S100A9, VIT, PRG4, FGF13, FNDC1, POMZP3, ADAMTS12, SNED1, IGSF10, C17orf58, IFNA2, GPC1, MMP15, CRLF1, C1QB, VEGFD, SERPINE1, CLEC10A, MUC22, IL10, CCL22, NTNG2, SERPINE2, CST2, NGLY1, COL6A3, RSPO3, LTBP3, TGM5, FN1, WNT1, ZP2, F10, SERPINB7, PAPLN, KCP, TNR, GPC2, MASP1, WNT7B, SERPINB4, SMOC2, MEP1A, CCL26, MMP3, LAMC1, NTF4, SEMA4G, SERPIND1, ZP3, IGFBP6, RSPO4, TNFSF4, COL12A1, TPO, SEMA3G, EGLN2, SERPINA2, NTN4, GDF15, PLXNA2, ADAMTSL4, IL36A, FBLN2, SERPINH1, INTS14, PZP, CST5, SERPINB8, FGF1, TSPEAR, MUC7, COLEC11, ANGPTL4, CELA2B, COL11A2, LGALS14, IGFBP4, HYAL2, TCHHL1, C1QTNF7, ADAMTS14, AMBP, S100B, CCL20, MMP9, CRHBP, SRPX, MFGE8, PDGFD, CCL23, GDF11, LTA, IMPG2, CCL27, THBS1, LGALS4, COL15A1, LRG1, DPT, EGFL6, CXCL1, LAMB1, FRZB, SERPINA5, HABP2, ITLN2, ELFN1, IGFBP2, CST4, COL8A1, SFTPC, PRG3, CSF1, ITIH1, GDF7, SMOC1, MUC1, ANGPTL2, ADAM18, P3H1, MEGF6, BDNF, MFAP1, PI3, PARM1, VEGFC, EMCN, COL6A6, CCL28, CBLN2, HRNR, ADAMTS1, ADAM23, DCN, AGRN, TNFSF15, CST8, ESM1, FGL2, LPA, WFIKKN1, FGF4, CELA2A, FGF12, PDGFA, CSTA, CST3, IL15, HPSE, LAMA5, SERPINE3, ZP1, CILP2, BMP3, ADAMTS6, TGM3, COL9A1, FGF7, NTF3, FGF23, OSM, AMH, MMP17, FBLN5, MMP13, COL25A1, ECM2, IFNA1, MMP8, LMAN1L, SERPINB1, FGF3, MATN3, TNFSF18, COL1A2, IL1A, FGF6, CLEC3A, CCL15, COL18A1, SEMA3B, C1QL3, BRINP2, ABI3BP, THSD4, BMP4, PLAT, GPC5, ADAMTS20, LAMA3, ANXA5, INS-IGF2, ADAM19, MMP12, WNT3A, SPARCL1, ASPN, MEGF8, SPOCK2, SFRP2, NRTN, IFNW1, IMPG1, MATN4, TNFSF11, TGM4, REG3G, CCL4L2, F12, SPON2, FLG, C1QL2, CLEC11A, LIF, NRG1, PLXNA1, CLEC2B, IL4, A2M, CCN1, NTNG1, COMP, ADAM33, SFTPA1, S100P, ADAM32, CLEC9A, COL6A1, LAMA4, BMP8A, CCL7, CRLF3, ANXA7, HRG, PLXNA3, COL1A1, SERPINB11, FGF21, POSTN, LAMC2, IFNE, MUC16, MMP1, CRIPTO, SLIT1, THPO, P4HA3, SERPINF1, LOXL4, PLXNB2, PF4V1, SEMA3F, HMSD, IL16, IFNG, VCAN, PLXDC1, CLEC4G, CLEC4D, CRELD1, SULF2, IFNA5, FLT3LG, VTN, SEMA6C, VEGFA, LTBP1, CSTL1, OTOG, CCL8, INSL5, ADAMTS17, SERPINB10, CD209, LAMB3, GH1, WNT4, IGFBP7, CXCL9, PF4, COL11A1, WNT9B, WNT16, CX3CL1, ITIH4, GREM1, LTB, LGI4, OIT3, SEMA3A, EPGN, ADAMDEC1, IL1RN, BMP6, WFIKKN2, BMP1, SFTPD, ANXA1, FLG2, FSTL1, ELSPBP1, MATN1, IL26, FGF18, NID1, ANGPT1, PRSS3, ADAM10, GDNF, RELN, COL5A3, NTN1, SEMA6B, HTRA3, FGF9, SPARC, IL36RN, ANXA9, SFTA2, MDK, SEMA7A, TGFB3, MXRA5, SPP1, ADAM21, REG1B, SBSPON, CTSZ, MMP28, ANXA8, THBS2, IL36G, ADAMTSL2, SEMA4A, IL38, MMP10, S100A6, LGALS9, VWDE, PCOLCE, EMILIN3, PRSS2, COL17A1, COL9A2, CCL3L3, SDC2, S100A16, COL28A1, VWA5A, ADAMTS10, CTSH, COL10A1, GH2, WNT9A, SRGN, CLEC17A, EGLN3, SERPINB3, CBLN4, MSTN, CCL17, COL6A2, GDF6, LGALS12, TGM1, THBS3, ADAMTSL3, GDF9, PRG2, EGFL8, MMP2, EPO, SDC1, SERPINA6, SEMA6D, IL17C, WNT11, HAPLN1, COL26A1, FGFBP1, PCSK6, FCN2, MBL2, TNFAIP6, ECM1, CLEC6A, FNDC8, S100A5, EBI3, OGFOD1, BMP10, CLEC4F, INHBE, FBN1, CFC1B, ANGPT4, SPOCK3, COL6A5, VWCE, EMID1, TGM6, TNN, SRPX2, MUC13, SPAM1, MUC3A, IGF2, CHAD, BMP15, IL17B, BMP8B, WNT2, NID2, OGFOD2, CCL2, CST6, C1QTNF8, CTSA, ADAMTS13, CPN2, CCL16, SCUBE2, SERPINA4, EMILIN1, FGB, CSH1, F13B, OMD, CHRDL1, C1QL4, FGA, BTC, C1QTNF1, SEMA3D, CRNN, MUC15, IL12A, C1QC, COL24A1, CBLN3, PAPPA2, COL8A2, CTSV, ADAM30, CSPG4, ADAM9, IL6, P4HTM, HAPLN3, VWA5B2, LAMA2, IL12B, COCH, TGFB1, FSTL3, NELL1, CLEC12B, TGFA, PLXNB3, SEMA6A, FREM3, BSPH1, CRISPLD2, MMP16, TNXB, SDC3, ADAMTS16, C1QTNF4, MFAP3, LOX, COL2A1, S100A13, TINAG, IL18, LAMB2, BMP7, MUC12, HMCN2, ADAMTS8, SERPINA3, MMRN2, INHA, ANXA2, HSPG2, CLEC4A, CCL25, ADAM12, PTN, PPBP, NELL2, HMCN1, SERPINA12, FASLG, IL37, S100A7, ITIH2, ADAM17, ST14, HBEGF, DSPP, CST7, P3H3, ADAMTS7, PLOD3, IL2, COL7A1, FCN1, VWF, F13A1, NYX, ANGPT2, INHBA, ZPLD1, LEFTY1, ELFN2, TNFSF10, MMP25, PODNL1, PDGFB, ITIH5, VWA3B, IGF1, AREG, ADAMTSL5, PGF, LGALS13, CTSC, FCN3, GPC6, DHH, ADAM29, XCL1, CELA3A, CTSD, MMP20, HPX, MMP11, ZP4, MUC5AC, CCL1, LAMB4, CCN2, TGM7, TIMP1, CTSS, HHIP, EPYC, CLEC5A, PLXND1, ADAM2, HYAL4, HYAL3, CLEC19A, WNT8B, CRELD2, SERPINB2, ANXA4, RPTN, ZFP91, IL22, CLEC3B, NRG4, ADAM11, CXCL10, IL1B, COL23A1, CLCF1, LGALS9C, IGFBP5, FGF2, BGLAP, TNFSF13, INHBB, KAZALD1, FGF11, ACAN, P4HA2, FBLN1, ITIH6, SERPINF2, ADAM22, CLEC4C, WNT10B, SLPI, PODN, CSH2, CTSK, EGFLAM, IGFBPL1, LAMA1, CXCL5, TNFSF8, PRELP, MUC4, GPC4, MST1, EYS, LOXL3, AMBN, PCSK5, LGI2, CTSB, SFTPA2, MMP24, GDF2, CCL14, SEMA4F, NDNF, MEGF9, BCAN, SLIT2, TNC, COL5A1, SULF1, SFTPB, IBSP, CHADL, SERPINB13, IGFALS, OTOL1, WNT5A, TGFB2, CXCL6, CXCL14, PLOD1, MFAP4, SERPING1, EGLN1, IFNB1, CCL5, OPRPN, MGP, ADAM15, CST9L, IL34, DMP1, PRL, S100A4, CTSF, ADAMTSL1, ADAM28, WNT3, TIMP2, NGF, SEMA5B, MEGF10, GPC3, FGFBP2, SERPINA9, INHBC, KY, OGN, ADAMTS19, LMAN1, CST9, LGALS7, CXCL12, FGF8, FBN3, PLAU, TNFSF13B, CLEC12A, RSPO2, FAM20C, HTRA1, ADIPOQ, TGM2, FMOD, ISM1, ADAMTS2, COL22A1, COL4A4, COL21A1, ANXA3, BMPER, ANXA11, CST1, EFEMP1, BMP5, SEMA3E, C1QL1, BRINP3, EDIL3, F2, CLEC4M, IFNK, LGI1, LGALS1, CLEC2D, C1QTNF6, CXCL11, PLXNA4, PLOD2, MUC5B, CDCP2, HPSE2, COL20A1, IFNA13, MEPE, FBLN7, MMRN1, LGALS8, SDC4, LEP, TIMP3, MUC17, CILP, GDF10, LOXL1, ADAMTS15, CSPG5, GDF5, ANGPTL5, CELA1, PLXDC2, CLEC14A, ADAMTS5, VWC2L, ELN, C1QTNF9B, COL4A6, SFRP4, CCL21, CTF1, SERPINB9, FREM2, HCFC2, MUCL1, ADAMTS3, LEFTY2, CCN6, MMP26, SEMA3C, VWA5B1, COL3A1, C1QTNF5, BGN, COL14A1, FGF16, CTSW, VWA1, BMP2, PLXNB1, PLG, LTBP4, PSPN, MFAP5, CCL13, ANGPTL6, CSTB, CCL24, FBN2, PDGFC, MUC21, COL16A1, HGF, LGALS2, XCL2, SERPINB12, SEMA5A, NRG2, CCL4
Column: 41467_2021_24009_MOESM4_ESM.xlsx-Supplementary_Data_22-Unnamed_2
Caption: cell-adjacent ECM microenvironment evolves during HGSC progression and upon treatment, we characterized all known **1**  Supplementary Data 1-29

Genes (10): MUC5B, CCL28, S100A11, ITLN1, SCUBE3, PAPPA2, GPC2, NELL1, CCL18, MUC4
Column: 41467_2021_24009_MOESM4_ESM.xlsx-Supplementary_Data_23-Unnamed_2
Caption: cell-adjacent ECM microenvironment evolves during HGSC progression and upon treatment, we characterized all known **1**  Supplementary Data 1-29

Genes (841): CTSE, NDNF, IL12B, TNFAIP6, CSH2, GAS6, GPC3, HAPLN3, TGM4, TMPRSS15, TNF, SPARC, KY, PSPN, EPO, ELFN2, COL6A1, ELFN1, HTRA3, CRLF3, CLEC18C, EGFLAM, SERPINA5, SERPINH1, ADAMTS16, LUM, KCP, NTNG1, IGFALS, IFNB1, WFIKKN1, COL9A2, CBLN3, SERPINA2, SERPINA3, MUC19, COLEC10, ZPLD1, WNT1, CST7, SERPING1, CST4, IL36A, WNT2, WNT7A, LGALS9C, CCL11, AGRN, CLEC12A, MMP19, FN1, MUC13, OTOL1, IL7, SERPINB3, CCL19, CTSA, FGF8, FLG, NRG1, ANXA4, RSPO2, MMP23B, ANGPTL3, FGF4, VEGFB, ANXA1, PXDN, PF4V1, ADAM12, CHADL, CCL23, ITIH1, NTN5, CSTL1, MUC16, PLXNA3, SERPINA6, C1QTNF2, MMP3, IMPG2, OGFOD2, SEMA3E, SPON1, CST9L, BRINP2, HAPLN1, LAMB4, LMAN1, BCAN, DMP1, SMOC1, IL36RN, ADAMTSL1, SEMA4C, CTSH, SEMA6D, SFTPC, MEGF9, PDGFC, VWA5A, SFTPA2, ITIH4, MMP20, EYS, SERPINB4, A2M, SERPINA1, FNDC1, WNT16, CRLF1, EMCN, SULF1, TIMP2, WNT8B, HGFAC, PLOD1, MST1, CLEC4A, CCL25, COLQ, ADAMTS14, GPC6, GREM1, CLEC17A, THBS1, GPC4, ADAMTS3, S100A13, MASP2, HPSE, CLEC2L, ITLN2, CLCF1, FASLG, FGF20, CST11, BRINP3, IL26, ADAMTSL4, FGFBP3, IL2, ELN, P3H2, MFAP3, ADAMTS10, CTSF, BGLAP, SEMA4F, IGF1, GDF11, WNT5B, CBLN4, SLIT2, PLXDC2, CNTF, TGM2, SPOCK2, EMILIN3, NELL1, COL17A1, FRZB, BMP6, MFAP1, SPON2, IFNG, LAMB3, CLEC19A, GDF3, VWA5B2, AMH, HYAL3, EREG, COL11A2, ADAM8, IHH, LAMA3, ACAN, HCFC1, OMD, MATN2, LGI4, C1QB, MGP, CCN4, CLEC14A, HCFC2, COL22A1, WNT6, MUC12, CXCL9, COL1A1, CCL2, SERPINF2, ADAMDEC1, C1QL1, AEBP1, GLDN, FAM20A, SMOC2, CCBE1, S100A3, NELL2, WNT9B, CCL4L2, COL26A1, IGFBP3, MEPE, ADAMTS18, IL10, S100A11, FGF19, MMRN1, LAMB2, CXCL1, HRNR, FBLN7, CSH1, ITIH3, CD209, FGF16, CCL8, CXCL2, SNED1, SERPINB1, MMP17, ADIPOQ, EGLN2, C1QL2, GDF1, GDF5, CXCL10, FAM20B, INS-IGF2, TINAGL1, COLEC12, NYX, COL5A3, PAPLN, C17orf58, P4HA1, FGL2, ADAMTS15, SCUBE2, HMCN1, MEGF6, IL6, LAMA2, ISM2, CELA1, AGT, MUC5AC, HYAL2, PIK3IP1, EMILIN2, OGN, TNFSF14, EGLN3, S100A10, WNT10A, GDF15, S100A4, CSTB, FRAS1, MMP9, NTNG2, FST, NID2, CCL4, HAPLN2, COL21A1, MMP15, TNFSF8, VWA1, ANXA7, CTSZ, MMP7, ADAM21, SDC1, HRG, CCL14, COL27A1, TSPEAR, ADAMTS1, SRPX2, CLEC12B, SULF2, WNT7B, ANGPT1, SEMA4B, ECM1, TINAG, CCL20, FCN3, CLEC4M, IGSF10, CRNN, GDF9, SBSPON, SPARCL1, C1QTNF1, REG3A, REG3G, CCL28, VWF, HGF, PODNL1, FSTL3, PLXNB1, FGF13, SEMA3D, ARTN, NTN1, CRISPLD2, MUC20, ESM1, INTS6L, BMP8A, LTBP4, CCL26, SERPINI1, PF4, ADAMTS17, CILP, LGALS8, IMPG1, XCL2, REG4, HPX, CXCL12, NTF3, A2ML1, MUC2, IL17D, CLEC6A, SERPINB13, VCAN, C1QC, CLEC4D, EMILIN1, FMOD, ADAM28, IL11, SEMA4G, AREG, ADAM15, CTSB, CD109, S100A7A, TGM1, GPC1, COL14A1, LRG1, CTF1, VTN, SRGN, CTHRC1, PPBP, EPGN, CBLN2, COL24A1, FGF17, PCOLCE, CTSW, PRL, WNT3, CSPG5, MDK, COMP, ASPN, CCL21, INHBC, CCL3, VEGFC, COL4A1, LTB, CSF1, NRG3, ADAMTS4, CTSC, PLG, TGFB2, ADAM29, CLEC18B, IGFBP5, ST14, COLEC11, SERPINF1, INSL3, MBL2, CHRDL2, EFEMP2, PLOD2, INHA, CTSD, P3H3, CRELD1, ABI3BP, BMP8B, SEMA3G, TGM6, COL6A5, CCN1, LAMC3, CTSL, VIT, ADAMTS20, PZP, WFIKKN2, PCSK6, IL24, KNG1, LAMA1, IBSP, ADAMTS5, MMP21, COL9A3, GDF7, CCN5, SERPINE2, NGLY1, CLEC4G, MFAP4, EBI3, COL18A1, CSF3, ITIH2, BMP7, CXCL5, CLEC7A, MMP28, SEMA5B, CCL18, FGG, COL5A2, FGF14, SEMA3C, SFRP5, CCL5, TECTA, VWC2L, CTSS, COL15A1, SPOCK1, C1QTNF9, ANXA13, LTBP1, ZP1, THBS2, CRHBP, HTRA4, HPSE2, IL20, MATN1, PODN, OSM, MMP10, PAPPA2, ADAM20, CHRDL1, SEMA3A, SERPINC1, TIMP3, AMBP, VWCE, FGF23, VWA3B, CSTA, COL20A1, CLEC4F, ANXA5, COL8A1, S100P, ELANE, IFNA5, NCAN, ZP3, FBN1, F12, TNR, COL13A1, XCL1, CXCL8, CCN2, SEMA4A, DPT, COL3A1, MMP13, SEMA3F, FNDC7, S100A9, PLAU, FGF10, FGFBP2, S100A7, COL4A4, SFTPD, LAMC1, MUC15, GH1, CHAD, F13A1, THSD4, MFGE8, MMRN2, POMZP3, EGFL6, LOXL2, IGFBP6, CST6, IL37, LGALS12, RSPO1, TNFSF12, S100Z, CLEC4C, C1QTNF3, ANGPT4, FGF1, F2, WNT9A, ANXA6, CTSV, TIMP4, EMID1, FBLN1, SCUBE1, GDF10, S100A6, MMP16, HYAL4, S100B, ADAMTSL5, PRG2, IL1RN, OIT3, TNFSF15, VEGFA, IL17F, VWDE, ANXA11, WNT3A, TLL2, C1QTNF7, FLT3LG, TPO, LGI3, ADAMTS7, IL19, SERPINB9, LEFTY2, EGFL8, FLG2, C1QL4, FNDC8, ANXA9, S100A2, INTS14, COL8A2, PLXNA4, HTRA1, IL12A, MUC1, LGI2, P3H1, LGALSL, LIF, CLEC10A, COL23A1, IL36G, NTF4, WNT11, MMP1, MEGF8, SFRP4, TNFSF4, NID1, FGF12, CBLN1, PCSK5, IL17C, LOXL1, CTSG, LOXL3, CLEC3B, F7, PXDNL, SERPINA12, COL19A1, HABP2, ADAMTS8, PAMR1, EGLN1, VEGFD, DCN, HAPLN4, C1QA, SDC4, CST3, COL2A1, NODAL, TNN, PLXNC1, CLEC18A, MUC21, MEGF11, ADAMTS13, INHBB, CLEC9A, INSL5, IL1B, TGM7, ANGPTL4, TNFSF13, TGFBI, TGM5, HSPG2, CXCL11, EFEMP1, IGFBP2, BMP1, LGALS2, SDC2, FREM3, SFRP2, FGF18, PCOLCE2, PRSS12, CSPG4, ADAM30, HBEGF, THBS4, CCL7, GH2, S100A16, IL15, KAZALD1, PLOD3, ADAM22, ITIH6, CRIPTO, LOXL4, FGF3, C1QTNF6, TCHH, EDA, MFAP2, TIMP1, COL25A1, CXCL6, VWA5B1, ADAM2, PLXNA1, MUC22, PRSS1, C1QTNF9B, IL23A, LGALS9, PLXNA2, TCHHL1, MUC3A, FREM1, C1QL3, C1QTNF5, COL28A1, CSF2, S100A14, FBLN2, MEP1A, PRSS3, CLEC4E, ADAM32, IL13, FGF21, ZFP91, S100A8, ADAM11, MATN4, TNFSF18, PDGFB, FGF22, CLC, RSPO4, ANXA3, COL6A2, S100A12, EPYC, COCH, SLIT1, VWC2, LGALS4, CLEC2D, P4HA2, OVGP1, IGFBP7, DHH, CCL3L3, COL1A2, ADAM10, SEMA3B, ADAMTS2, MUC4, CTSK, NTN4, FCN1, WNT10B, BMP3, ANOS1, GPC5, MMP14, LTA, TNFSF11, CTSO, VWA2, PRSS2, LGALS9B, CLEC2B, ADAMTSL2, IL34, SFTA2, COL7A1, PLAT, BMP5, SLPI, TNFSF10, ANGPTL2, EGF, LGALS3, FAM20C, MEGF10, CRELD2, WIF1, FBN3, CILP2, FBLN5, MSTN, ADAM33, CRISPLD1, IGF2, MASP1, SEMA5A, LTBP3, CXCL3, ADAMTS19, PLXDC1, ADAMTS9, BGN, MUC6, GDNF, SERPINB5, SERPINB12, BTC, FREM2, FGFBP1, TNFSF13B, SVEP1, ANGPTL6, REG1A, PDGFA, ECM2, PTN, VWA7, SERPINB8, ADAMTS12, EGFL7, SERPIND1, ADAM9, PGF, REG1B, TGFB3, F13B, ADAM17, NRG4, IL16, ANXA2, PLXNB2, THBS3, NTN3, PLXND1, ADAM23, LAMC2, GDF6, FGF11, KITLG, SEMA7A, CHRD, SRPX, ADAMTSL3, IGFBPL1, CCL22, GPC2, TNXB, ITIH5, COL4A3, RELN, COL16A1, WNT8A, OGFOD1, INHBA, MMP8, CCL24, P4HTM, C1QTNF4, ADAM19, TGFA, SDC3, OPTC, SEMA6C, LAMA5, CLEC11A, CX3CL1, CCL17, CDCP2, CLEC5A, COL5A1, TNC, MMP2, LEFTY1, OTOG, CCL13, LMAN1L, NRTN, MATN3, SFRP1, ANGPT2, SERPINB6, CPAMD8, KERA, NRG2, S100A5, MMP25, COL4A2, SEMA4D, TNFSF9, ADAM18, CELA2A, FGL1, DSPP, MEP1B, SERPINB7, SCUBE3
Column: 41467_2021_24009_MOESM4_ESM.xlsx-Supplementary_Data_24-Unnamed_2
Caption: cell-adjacent ECM microenvironment evolves during HGSC progression and upon treatment, we characterized all known **1**  Supplementary Data 1-29

Genes (919): RSPO4, TNFSF13, CTSB, FGF18, LTB, CTSA, SERPINF2, CHRD, TPO, GDNF, CXCL12, TNFSF10, FGF17, EYS, CLEC2D, FN1, LGI1, HHIP, LAMC2, CELA2A, S100A7A, C1QTNF6, VEGFA, SCUBE3, P3H3, BSPH1, FNDC8, ANXA5, ADAM30, CTSC, FGL2, NTNG2, MMP3, CLCF1, KERA, FAM20C, COL18A1, GPC5, GDF10, SFTPD, SCUBE1, FRAS1, IGF1, CCL8, COL10A1, SERPINB7, ANOS1, CXCL11, IL20, MUC3A, NRTN, S100A5, CST5, SDC4, AMBP, WNT11, ADAM11, TGM4, MFAP5, TGFB2, WNT7B, CPAMD8, MST1, COL7A1, ANXA4, SULF2, LPA, FMOD, S100A13, VWA1, PPBP, LAMC3, WNT2, CCL15, FBN3, LMAN1, LGALS14, SERPINB1, COL5A2, SERPINA3, CXCL10, S100A7, ADAMTSL3, ADAM8, GAS6, SPARCL1, VWDE, OSM, SERPINB9, MMP24, LAMA1, ADAM28, MASP2, P3H1, S100B, ST14, COL23A1, FGF22, CST3, CTSK, HPSE2, BMP2, THBS4, HABP2, NID2, TNFSF13B, S100A8, HTRA4, COL27A1, ITIH3, SERPINB8, PF4V1, CCL5, HAPLN4, S100A10, F12, ANXA7, SLPI, VEGFD, FGF5, SEMA6A, ZFP91, COL22A1, PTN, CLEC14A, LUM, EMILIN2, SERPINB3, IMPG1, BMP8A, NTN3, IL19, CNTF, CLEC4M, GDF11, MMP28, CXCL6, SFRP4, ADAM17, GPC2, COL13A1, C1QTNF1, MFAP3, NPNT, HYAL1, ADAMTS9, SERPINA6, SERPINA1, A2ML1, OMD, SERPINA4, LIF, CXCL9, DSPP, VTN, FGF3, LEP, GDF9, PLXNC1, FST, BMP4, CCL4, ADAM33, CXCL3, PAPPA, MUC1, GREM1, SEMA6C, CXCL14, OIT3, CILP2, COLQ, ECM2, IL37, HGFAC, NELL1, MEGF10, XCL1, REG4, CCL22, PARM1, HCFC2, INSL3, GDF1, CCL3L3, WFIKKN1, IL11, PODN, VWA5B1, AREG, CCN2, CCL23, TCHHL1, ANGPTL1, CLEC18B, ADAMTSL1, SFTA2, GPC6, CRIM1, LGALS1, LGI3, ADAM20, FSTL1, SEMA3D, PLXNB1, COL24A1, TIMP2, MFGE8, ANXA10, AMH, CCL25, EGFL6, HYAL4, P3H2, LMAN1L, MEP1A, NTNG1, SMOC1, WNT4, ADAMTSL2, ADAMTS14, TGFA, ITLN1, CTSL, MMP15, CCL26, MUC13, ITLN2, ELFN1, NCAN, EGF, CLEC4E, TSKU, SERPINB11, CTSG, EGLN1, EGFL7, CLEC4C, DHH, HRG, CCL13, IL10, PAMR1, KITLG, VCAN, INTS6L, MATN3, C1QTNF3, CSPG4, PI3, IGFBP3, S100A3, SERPINB6, MMP11, C1QTNF5, MUC19, FBN2, FREM1, PSPN, NID1, ITIH4, COL11A1, INHA, INHBC, INTS14, ANGPT1, IMPG2, AEBP1, COL1A2, ELFN2, CLEC5A, LAMA3, PDGFD, DPT, KY, CHAD, TNFSF15, IL26, SEMA4C, CCL19, GPC3, PCOLCE2, CLEC11A, CCN1, EPGN, SPARC, CLEC18C, COL9A2, ADAM19, FNDC7, VWC2L, LEFTY2, ADAM29, MUC21, VWA2, SPON2, TNFSF11, SCUBE2, NTN4, EMILIN1, FGF13, IGFBP7, LGI4, FCN1, COLEC12, CLEC2B, NTN1, ADAM9, CLEC4D, CTF1, MMP1, VWA3A, SFTPB, FAM20A, VWF, ADAMTS10, INHBB, SVEP1, ANGPTL6, ANXA2, IFNB1, LTBP1, ACAN, NGF, C1QB, PLAU, HAPLN3, IFNE, LAMA5, WNT9A, IL18, SERPINB5, A2M, CCN4, C1QA, REG1A, SEMA6D, MMP14, ANXA11, MMP17, LGALS7, SEMA3C, PLXND1, COL15A1, CST9, MUC6, WNT16, NTF3, THBS1, COL25A1, MSTN, CLC, CTSS, SDC3, LGALS2, CLEC3B, THSD4, SEMA6B, IGFBP6, CLEC2L, S100A14, HTRA3, EDA, IL2, CPN2, TCHH, HPX, GDF7, VWA7, COL6A1, TNFSF8, CTSO, PRG4, SEMA5A, IGFBPL1, CBLN2, FGFBP3, IL16, HYAL2, CRLF3, CLEC7A, SFRP5, MMRN2, ADAMTS1, MEGF9, CCN6, LGALS4, COL9A3, THPO, PRSS2, SERPINE2, WNT8B, FBLN5, IL5, TNF, HRNR, CLEC17A, TINAGL1, TNFSF9, CLEC1A, CSTL1, XCL2, ANGPTL4, CSTB, COL6A2, ADAMTS17, CCL7, HSPG2, TNFSF14, GDF15, WNT6, S100A4, INHBA, BMP8B, WNT5B, CSF1, ADAMTS16, TSPEAR, MATN1, ADAMTSL5, CTSE, LOXL3, CRISPLD1, CXCL5, MMP23B, VWA5A, TGFB1, IL1RN, OGFOD2, SEMA3G, IGFBP2, PODNL1, SERPINF1, ADAM21, C17orf58, CCL4L2, CD209, WNT10A, TIMP1, BGLAP, COL6A3, PRG2, WNT3, MEGF11, CST1, P4HA1, ZP1, P4HA3, HPSE, CLEC12A, PLXDC1, TNXB, FGF20, FASLG, PLXNA4, TGM5, CHRDL2, IL36G, LGALS8, SERPINE1, PDGFA, GDF6, NDNF, LTBP4, SERPING1, INS-IGF2, MEGF8, ANXA6, CELA1, CTSZ, CELA3B, HMCN1, MGP, MUC16, CRLF1, PLXNA3, LEFTY1, MMP21, ASPN, ADAMTS6, COL16A1, IL1A, CST7, PLXNB3, ADAM32, S100P, EFEMP2, LOXL4, COL17A1, DMP1, ADAMTS4, MEPE, SDC2, RSPO1, POMZP3, CCL2, COL4A1, ADAMDEC1, MMP8, FGF10, ADIPOQ, TNFSF12, EGFL8, SEMA4D, EGFLAM, LAMC1, ITIH6, ADAM22, NGLY1, IFNA5, INHBE, PAPLN, ISM2, TNFSF4, LGI2, SPP1, SDC1, COL19A1, SEMA3A, CLEC12B, SLIT2, SEMA3F, MMP2, C1QL1, SBSPON, ANXA9, BCAN, IGSF10, SLIT3, GDF5, FREM3, BMP1, TGFBI, PGF, KNG1, IGF2, HAPLN1, BDNF, PCOLCE, S100Z, ELN, ESM1, LGALSL, OVGP1, MMP9, NRG3, SPOCK2, ECM1, ADAM12, POSTN, PZP, IL24, BGN, TINAG, WFIKKN2, CSF2, SNED1, ADAM2, MASP1, EREG, IFNG, MFAP2, PLOD1, ITIH5, ADAMTSL4, NELL2, IL17C, P4HTM, S100A2, ADAMTS12, MDK, SPAM1, FLG, IL1B, CX3CL1, CXCL8, CXCL2, COLEC10, LRG1, EMID1, NTF4, CLEC6A, IGFBP5, CCN5, FGA, SERPINA9, FCN3, CRIPTO, ANGPTL7, MXRA5, SMOC2, PDGFC, FRZB, MFAP4, MMP20, NRG4, WNT3A, CSPG5, ADAMTS3, HTRA1, ANGPT2, MUC12, PCSK5, TGFB3, S100A9, WNT2B, TIMP4, VWCE, GPC4, DMBT1, NRG2, IL34, COL6A6, VWA3B, FGF12, SFTPC, SPON1, ADAMTS8, SRGN, PLXNA2, HCFC1, C1QTNF9, TGM1, MMP12, CLEC10A, CRELD2, PIK3IP1, ANXA8, COL5A3, CELA3A, SERPINB4, IGFBP4, WNT10B, EDIL3, COCH, SHH, CCL21, COL9A1, VWA5B2, AGT, COL1A1, COL21A1, SEMA4B, COL28A1, TNN, SPOCK3, COL12A1, IL17D, F13B, LGALS12, FGF1, MUC22, S100A6, EBI3, ADAMTS7, RPTN, LGALS3, OTOG, FGF19, VIT, EFEMP1, ADAMTS5, HGF, ANXA3, IL13, LAMB4, ZP3, MUC5B, SEMA3E, REG3G, PF4, CST8, GPC1, IL17B, IL23A, CCL3, MMRN1, SERPINA5, SEMA5B, COL4A5, FBN1, CSTA, CFC1B, PDGFB, CCL20, CILP, SERPINC1, VEGFB, TNR, BTC, FNDC1, CLEC4G, IL12A, COL2A1, ARTN, COL4A2, CLEC19A, WNT7A, RSPO3, SFRP1, FGF4, LAMB1, CCL14, C1QTNF2, ADAMTS20, VWC2, CLEC18A, HYAL3, GDF3, EMILIN3, ASTL, MMP25, CBLN3, WNT9B, COL8A2, TNFSF18, CCBE1, KAZALD1, COL4A6, KCP, CST4, ITIH1, C1QC, BMP7, SEMA3B, MFAP1, FBLN7, ANGPT4, ANGPTL2, COLEC11, ADAM15, BMP6, ELSPBP1, COL20A1, MUC2, PXDN, NTN5, IL36RN, MMP16, TGM3, COL4A4, ADAM10, LAMA4, IBSP, LGALS9, FGFBP2, FGF14, MUCL1, SPOCK1, SLIT1, CSH2, CST6, CTSH, ADAMTS19, FGF7, TLL2, FBLN2, LAMA2, S100A1, F10, FGFBP1, FLG2, COL14A1, MUC20, SERPINI1, S100A16, COMP, COL5A1, EMCN, LOXL1, LGALS9C, MEGF6, FREM2, BMPER, CD109, LTA, PRSS3, CHADL, COL4A3, THBS2, ITIH2, HMCN2, HMSD, FAM20B, COL3A1, FGB, LOX, OGN, EGLN2, PLOD3, SERPINH1, ANXA8L1, CTHRC1, SEMA4A, ADAMTS2, TGM2, FBLN1, CTSF, PRELP, THBS3, BRINP2, EPO, FGL1, NYX, SEMA4F, HAPLN2, ANXA1, CST2, PLXDC2, LAMB3, PLXNA1, CBLN1, MEP1B, ADAMTS15, FGF9, MMP13, ZPLD1, C1QL4, SEMA4G, TNFAIP6, F13A1, IL6, ADAM23, CCL24, LOXL2, TGM7, PLAT, OGFOD1, MUC15, CSF3, PRSS12, TECTA, S100A11, TLL1, CRHBP, WNT5A, FSTL3, PRSS1, CLEC4A, CXCL13, SERPINB2, AGRN, CLEC4F, MUC5AC, PCSK6, CCL28, COL26A1, SERPINB10, C1QL3, BMP3, CXCL1, IL15, LGALS9B, PRL, NRG1, VEGFC, CRISPLD2, C1QTNF9B, PXDNL, LAMB2, SULF1, SRPX2, GLDN, CCL18, FLT3LG, MMP10, CTSW, MATN2, FGF2, SERPINI2, INSL6, TNC, LTBP3, EGLN3, CHRDL1, TIMP3, PLXNB2, MMP7, PAPPA2, C1QTNF8, PLOD2, MATN4, SEMA7A, MUC17, CTSD, IHH, HBEGF, SERPINA11, FGF11, SFRP2, ADAMTS18, ABI3BP, ADAM18, CCL17, C1QTNF7, COL8A1, COL11A2, CRELD1, IL7, SRPX, ANXA13, S100A12, CTSV, MMP19, ADAMTS13, DCN, P4HA2, COL6A5, IGFALS, F7, IL12B, LTBP2, MUC4, CRNN, IGFBP1, RSPO2, ISM1, RELN, C1QTNF4
Column: 41467_2021_24009_MOESM4_ESM.xlsx-Supplementary_Data_25-Unnamed_2
Caption: cell-adjacent ECM microenvironment evolves during HGSC progression and upon treatment, we characterized all known **1**  Supplementary Data 1-29

Paper: PMC8222388 (part 5 of 6)
